Paper: PMC8980761 (part 2 of 2)
Source: Rummagene, which extracts columns of genes from supplementary tables. Genes are given as human symbols even where the study used another organism, and not in the table's order.

Column: mmc7.xlsx-Regulator_Effects-Unnamed_4
Genes (328): SMO, INSIG1, H1-6, MRTFA, COL18A1, SREBF2, POR, TFEB, JUN, PROM1, FOXC2, GLI1, MYOD1, MRTFB, PRL, XBP1, KITLG, ESRRA, SP110, KDM3B, GDF2, FGF2, BDNF, FGF8, IGF1R, SYVN1, TOPBP1, TCF7L2, F3, FEV, RGS2, SP1, TSC2, PGR, IGFBP2, STUB1, CTSG, NUDT21, CYBA, RLIM, HSPA9, PPARG, KDM5A, MAPK7, MFSD2A, HNF1B, PIN1, LCK, SEMA7A, NFYA, PLAUR, TMPO, SMAD3, TBXT, FOXO1, DDX5, CCN1, CUL4B, ARHGEF25, TET2, F7, MED1, F2R, ESR1, TRIM37, SEL1L, TP73, GAST, SMAD7, KAT2A, MBTPS1, EOMES, SIRT1, NFASC, MITF, BRD4, TEAD2, LONP1, ADORA2A, AKT1, KDM3A, SPDEF, ACOX1, STK11, ATF4, E2F1, SOD1, ALDH2, IGF1, ALDH1A2, SMARCD3, CTNNB1, CDK19, FGF4, PDE8A, EGR1, SPP1, VEGFA, HIF1A, EIF3M, SOX4, PAX3, NRG1, HOXA10, MLX, SAV1, BRAF, CEBPB, SMARCB1, BSG, IL2, NTRK2, PRKCA, HSP90B1, CDKN1B, RPTOR, FBN1, HSF1, LLGL2, TP63, JAG1, PRKAA1, TPM3, SMAD4, NGF, PEX5L, AGT, BCL2, ATP7B, CST5, PTH, MKNK1, JAK2, LIMS1, CD28, GPER1, ERBB2, KDM8, XIAP, AR, ANXA7, NEUROD1, DSCAM, STEAP3, F2, PPBP, MXD1, RAF1, SUB1, NRF1, PKM, PSEN1, NF2, GNA12, DSCAML1, IL3, SPZ1, ARNT, EXOSC3, ADCYAP1, GNRH1, TFRC, CREBZF, CCAR2, UCP1, TP53, CSNK2A1, PRKAA2, NSUN6, RELA, APP, LIN28A, STAT4, H2AX, WDFY2, TEAD4, RUNX3, ANLN, SIRT2, BRD7, SCAP, PLA2R1, EGF, AKT2, CPT1B, PLAG1, CD38, L1CAM, SREBF1, CCN2, IL15, RUVBL1, PTGS2, FHIT, MET, HMGA1, NCOA3, EBF1, KDM5B, CAB39L, SPTLC2, LAMC1, HTT, SDCBP, ELAVL1, HBEGF, IL4, NPPB, REST, PPM1A, TGFB3, ERN1, ST6GAL1, EIF4G2, EIF4E, ERG, ROCK1, PPARGC1A, FLI1, MTM1, FBXW7, CAPNS1, CDKN1A, PPARGC1B, CD44, IPMK, NOTCH3, CD40LG, BAX, PRMT1, NFE2L2, F10, EIF2AK3, WNT1, ABCB4, PTK2, PML, TNF, HEXIM1, ROR1, EPAS1, RAP1GAP, EGR2, MAP2K5, SPHK1, RAC1, TEAD3, ZEB1, CSF1, TGFB2, CCL5, FAS, PCDH11Y, IFNG, TWIST1, NTRK1, EPO, ZNF106, FMR1, RAPGEF1, IKZF1, FOXM1, SETD2, MMP1, PRKCE, PPARA, SH3TC2, SIRT6, BARX2, RET, MBOAT7, SMAD2, RBL2, JUNB, ESR2, KLF3, INSIG2, MUC4, PDGFC, ACACB, TIMP3, ANGPT2, SRC, HGF, INSR, ITGB3, TWIST2, POU3F2, RHOA, FLT1, RB1, CAT, MYCN, IKBKE, NF1, MYCBP, HSF2, ATM, ITCH, A2M, TRPC4AP, ATF6, EGFR, MYC, FN1, IFT88, MFN2, IL5, PHF21A, CASR, PTPRR, PPP1R1B, ARG1, COMMD1, EP300, KIF3A, ARHGAP5, LEP, NR4A1, EDN1, BMP7, TGFB1, ABCB1, PINK1, MUC1, INHBA, YAP1, SUCNR1

Column: mmc4.xlsx-Signifincant_Genes-Unnamed_1
Caption: conducted on GFP (Low) vs. Mock in R, related to Figures 2 and 4, **Table S3. Differential expression and ontology analysis conducted on GFP (+) vs. GFP (Low) in R and using G-profiler, related to Figures 2 and 4**  Table S3. Differential expression and ontology analysis conducted on GFP (+) vs. GFP (Low) in R and using G-profiler, related to Figures 2 and 431 significant DE genes were found, all of which were downregulated. 5,000 genes remained unchanged; adj p-value > 1. Additional analysis details found in S3 or methods
Genes (25): TBC1D15, USP33, ENTPD1, CXXC4, PHC2, DENND1B, ICA1L, SLC16A6, RBM5, RTN4, RPL7L1, SIKE1, TFDP2, SCNM1, NDUFA5, IL2, ZNF431, C9orf153, PRKRA, XAF1, RDX, ST6GALNAC3, SLC22A12, MTHFD2L, MAP3K19

Column: mmc5.xlsx-Interferon_Alpha_GFP-SYMBOL
Caption: gene lists for each analyzed gene set and rank metrics can be found in **Table S4**  Table S4. Gene and rank lists from GSEA analyses of GFP (+) and GFP (Low) vs. Mock, related to Figure 3All comparisons were made relative to Mock, and each list contain all significant differentially expressed genes as revealed by DESeq2. Additional analysis details found in S4 or methods and reference Figure 3
Genes (66): TRAFD1, ADAR, MVB12A, UBE2L6, STAT2, IRF7, TRIM26, CMTR1, OGFR, PLSCR1, GBP4, NMI, IFI35, TMEM140, GMPR, TRIM25, TDRD7, IFI44L, IFITM3, HLA-C, B2M, LY6E, EIF2AK2, DDX60, PARP9, CSF1, PARP12, LAMP3, IFI44, SLC25A28, BST2, IFITM2, ELF1, IFI30, LAP3, IRF9, IRF2, PSME1, PSME2, MOV10, TXNIP, NCOA7, IFIT2, LGALS3BP, TAP1, USP18, RSAD2, CNP, CD74, SP110, RNF31, WARS1, CD47, ISG15, UBA7, NUB1, HELZ2, PSMB8, C1S, TENT5A, IFIH1, PSMA3, CMPK2, IFITM1, DHX58, TRIM21

Column: mmc5.xlsx-Interferon_Alpha_GFP_Low-SYMBOL
Genes (60): PARP9, BST2, IFI30, MVB12A, PSME1, TRIM25, PARP12, HELZ2, UBE2L6, PLSCR1, NUB1, TRIM5, EIF2AK2, CASP8, PSMA3, GBP4, TAP1, RIPK2, STAT2, PSME2, IFI35, C1S, PROCR, IFITM2, GMPR, DHX58, CD74, HLA-C, PSMB8, CNP, UBA7, CD47, IRF7, CMPK2, IFITM1, TRAFD1, B2M, TRIM26, IRF1, TENT5A, SLC25A28, ISG15, TDRD7, TRIM21, TMEM140, USP18, CMTR1, OGFR, WARS1, IL4R, TXNIP, IRF9, LAP3, ELF1, LY6E, IFITM3, RNF31, LGALS3BP, ADAR, NCOA7

Column: mmc5.xlsx-Unfolded_Protein_Response-SYMBOL
Genes (98): IARS1, CXXC1, WFS1, NFYB, DNAJA4, HERPUD1, GOSR2, HSPA9, POP4, PREB, PSAT1, FKBP14, MTHFD2, IMP3, RPS14, NOLC1, ALDH18A1, EIF2AK3, PARN, SDAD1, CALR, DCTN1, EIF4A1, SLC7A5, TARS1, BAG3, SERP1, CNOT4, CCL2, DCP2, PAIP1, CHAC1, VEGFA, ASNS, SPCS3, PDIA6, NFYA, KHSRP, H2AX, EDC4, EXOSC2, SKIC3, CEBPG, YIF1A, EXOSC5, ATP6V0D1, EIF4A2, KIF5B, EDEM1, STC2, NHP2, IFIT1, EXOSC9, SRPRB, WIPI1, CNOT2, EIF4G1, TSPYL2, SHC1, DDX10, SSR1, KDELR3, CEBPB, EIF2S1, ATF4, DNAJC3, EIF4EBP1, SLC30A5, EIF4E, HSP90B1, EXOC2, YWHAZ, SRPRA, EXOSC1, GEMIN4, HYOU1, BANF1, EIF4A3, ARFGAP1, DNAJB9, XBP1, NPM1, EXOSC4, TUBB2A, XPOT, SLC1A4, DKC1, EEF2, ERO1A, HSPA5, SEC31A, NOP56, DCP1A, DDIT4, SPCS1, FUS, SEC11A, PDIA5

Column: mmc5.xlsx-MYC_Targets-SYMBOL
Genes (194): PSMB3, SNRPD3, CBX3, DDX18, NPM1, RPL14, MAD2L1, RSL1D1, CNBP, TRA2B, RAD23B, RACK1, BUB3, KPNA2, RAN, SYNCRIP, FBL, APEX1, ERH, EEF1B2, EIF2S1, RUVBL2, RFC4, VDAC1, PSMD7, SRM, EIF4E, ORC2, TFDP1, HNRNPA3, CUL1, CDC45, EIF3J, PSMA7, TARDBP, YWHAE, PSMB2, PSMA1, HSPE1, TYMS, DDX21, ILF2, HDAC2, CDK2, USP1, PCNA, SNRPB2, IARS1, CYC1, SF3B3, PHB2, SSB, DHX15, VBP1, RPS6, YWHAQ, FAM120A, PRDX3, PSMD8, CDK4, PHB1, ODC1, XPOT, PPM1G, PTGES3, PSMD14, MCM4, AP3S1, VDAC3, HPRT1, EIF4G2, MCM2, EIF3D, HNRNPA2B1, CANX, NOLC1, TUFM, TRIM28, CLNS1A, SF3A1, EPRS1, U2AF1, EIF4H, PA2G4, HSP90AB1, RPL22, NOP16, PABPC1, HNRNPD, SNRPD1, DEK, TXNL4A, EIF1AX, MRPS18B, SMARCC1, STARD7, RPS10, NCBP2, RANBP1, PCBP1, HNRNPU, CAD, SNRPA, ABCE1, HDGF, COX5A, UBE2E1, PSMA6, SRSF3, HNRNPC, NOP56, SLC25A3, TCP1, POLD2, G3BP1, GOT2, PRPF31, RNPS1, CCT2, IFRD1, SRPK1, LDHA, XRCC6, KARS1, PABPC4, SNRPG, GSPT1, SRSF2, SNRPD2, GNL3, PSMA4, RPL18, SNRPA1, CTPS1, NME1, PSMC6, HDDC2, NHP2, NAP1L1, MRPL23, POLE3, RPS3, RRM1, PPIA, PSMC4, SET, IMPDH2, SSBP1, RPL6, GLO1, HNRNPR, ETF1, CCNA2, RPS5, SRSF7, CSTF2, HNRNPA1, TOMM70, H2AZ1, RPS2, CDC20, MCM7, C1QBP, PSMD3, RPLP0, PSMA2, AIMP2, PSMD1, KPNB1, PRDX4, RRP9, CCT5, EIF3B, SRSF1, HSPD1, NDUFAB1, EIF2S2, EXOSC7, EIF4A1, ACP1, UBE2L3, CCT3, RPL34, XPO1, DUT, MCM5, CCT7, CCT4, SERBP1, PRPS2, PWP1, MRPL9, COPS5, NCBP1

Column: mmc5.xlsx-G2M_Checkpoint-SYMBOL
Genes (178): INCENP, RAD21, CASP8AP2, SS18, RBM14, G3BP1, MKI67, CCNF, SMC4, CKS2, KIF23, CCNA2, GINS2, ATRX, CDKN3, SQLE, ABL1, SLC38A1, DBF4, HIRA, MCM5, CDC20, NUP98, TNPO2, SAP30, RPA2, FBXO5, H2AZ1, MEIS2, ORC5, BIRC5, POLQ, NOLC1, NEK2, CHMP1A, SNRPD1, EFNA5, HMGN2, CDKN1B, SFPQ, BUB1, SRSF1, CDC25B, DKC1, DMD, ARID4A, MARCKS, CDC25A, TOP2A, HMGA1, DDX39A, XPO1, NOTCH2, SMAD3, CHAF1A, MAPK14, PDS5B, SRSF10, TPX2, EWSR1, EXO1, SLC7A1, DR1, NUSAP1, PML, NDC80, TFDP1, CUL3, LIG3, ODF2, SLC7A5, SRSF2, LMNB1, ODC1, TRA2B, HUS1, CUL5, CKS1B, CCND1, FOXN3, CENPE, NUCLEOLIN, MEIS1, PTTG1, RAD23B, CDKN2C, CUL4A, CDC7, CCNT1, HMGB3, UBE2S, TROAP, SMARCC1, RAD54L, SMC2, MAP3K20, LBR, FANCC, MNAT1, GSPT1, TENT4A, CBX1, STMN1, TMPO, ESPL1, UPF1, BARD1, YTHDC1, E2F1, E2F4, EZH2, KMT5A, CHEK1, SLC12A2, PRMT5, H2BC12, PRC1, KIF20B, BUB3, TGFB1, NUMA1, CDK4, CTCF, KPNA2, PBK, AURKA, STAG1, HSPA8, NASP, BCL3, PURA, TACC3, TLE3, POLA2, CUL1, UCK2, RASAL2, KIF22, NSD2, H2AZ2, CENPA, KPNB1, CENPF, SUV39H1, TRAIP, KIF4A, SYNCRIP, PRP4K, PAFAH1B1, KIF5B, NUP50, KIF11, MCM3, ATF5, WRN, E2F3, MYBL2, JPT1, UBE2C, CDK1, HNRNPD, PLK4, KIF2C, CDC45, HNRNPU, DTYMK, AURKB, POLE, TTK, MCM2, RACGAP1, ILF3, CCNB2, MTF2, MT2A, HIF1A, H2AX, MAD2L1

Column: mmc5.xlsx-TGFB_Signaling-SYMBOL
Genes (45): SMAD6, ID1, ENG, RHOA, NOG, SMAD3, APC, HIPK2, FURIN, SMAD7, XIAP, SPTBN1, PPP1CA, THBS1, TGFBR1, BMPR1A, IFNGR2, TGIF1, MAP3K7, WWTR1, CDK9, CDKN1C, KLF10, SKIL, RAB31, BMPR2, ACVR1, NCOR2, PPP1R15A, FKBP1A, TJP1, FNTA, SMURF1, CDH1, BMP2, UBE2D3, SLC20A1, CTNNB1, JUNB, SMAD1, PPM1A, PMEPA1, SMURF2, HDAC1, SERPINE1

Column: mmc5.xlsx-P13K_AKT_mTOR_Signaling-SYMBOL
Genes (89): SLC2A1, PIN1, ACACA, PLCB1, MKNK1, PFN1, GSK3B, RPS6KA3, RPTOR, AKT1S1, FGF17, MAPK9, CXCR4, SMAD2, PRKAR2A, CLTC, MAP3K7, PLCG1, CSNK2B, RAF1, PTEN, PPP1CA, RALB, PIKFYVE, AP2M1, DDIT3, ECSIT, PIK3R3, CAB39, MAPK10, STAT2, NGF, MAPK1, TRIB3, TRAF2, MAP2K3, CDK2, RIT1, CAMK4, ARPC3, RAC1, DUSP3, ADCY2, TBK1, MYD88, CALR, CDK1, VAV3, RPS6KA1, SQSTM1, HSP90B1, THEM4, CDKN1A, PPP2R1B, RIPK1, GRK2, PTPN11, NFKBIB, ATF1, E2F1, MKNK2, EGFR, MAPKAP1, UBE2N, MAP2K6, TSC2, ACTR2, GRB2, PRKAA2, HRAS, CDK4, CDKN1B, AKT1, UBE2D3, CAB39L, PRKCB, EIF4E, ARF1, SLA, NCK1, MAPK8, CFL1, PDK1, ACTR3, TNFRSF1A, PLA2G12A, ARHGDIA, YWHAB, PAK4
